Paper: PMC12307719
Gene lists read by software from the paper's tables and supplementary files (Rummagene). Names were converted to human gene symbols, whatever the organism studied; row order is not kept.

Column: 42003_2025_8527_MOESM2_ESM.xlsx-Fig_1a-Unnamed_0
Genes (159): AARS1, ABLIM1, ACSM3, ACTR2, ADD3, ADH5, ADH6, ADRA2B, AEBP1, AKAP13, AKR1A1, AKR1D1, ALAS1, ALDH9A1, ANKRD46, ANXA3, AOX1, AR, ART1, ATP2C1, ATP4B, ATP5F1B, ATP5F1D, ATP6AP2, BAG6, BAIAP2, C4BPB, C5, C8B, C9, CALCR, CCDC6, CCT8, CHSY1, CILK1, COL16A1, COL6A3, COX8A, CPA3, CPN1, CPOX, CREB1, CTBS, CTNND2, CUX2, CXCR4, CYB5A, CYP2B6, DCAF11, DDR1, DLGAP4, DOCK4, DST, DUSP5, EGF, EIF2B1, ELOVL2, EMD, EMP2, EPHA4, EPM2AIP1, ERCC5, F9, FBN1, FILIP1L, FMO1, FSHB, GCGR, GCKR, GJB1, GRK4, GRM5, GSTM1, HAAO, HABP2, HDAC9, HMG20B, HMGCL, HNRNPA2B1, HSPE1, IER3, IGF1, IGFBP6, IMPA1, INSM1, ITGA9, ITPRID2, KCNJ3, KRT7, LIPC, LOXL2, LPAR2, LPP, MMP7, MPC2, NAAA, NARS2, NCAPH, NDUFA2, NENF, NFKB2, NIBAN1, NOS2, NTS, PCK1, PCYT2, PFKFB1, PIGK, PKLR, PLAAT3, PLCB3, PLCG2, PLG, PODXL, POLRMT, PRKG2, PROS1, PSMB3, PSMB9, PTPN18, PTPN2, RAD52, RBM34, RFC2, RLF, RPS6KA5, RRM1, SC5D, SCG5, SDHC, SELENBP1, SERPINB2, SERPINB8, SH3GL2, SLC12A2, SLC37A4, SLC7A1, SLIT3, SNX10, SP100, SREBF2, SUCLG1, TAF1C, TCF4, TDO2, TEAD4, TM7SF2, TNK2, TRAF6, TRIO, TSC22D2, TTR, TXN2, VPS41, WIPF1, XPA, ZBTB17, ZER1, ZNF185

Column: 42003_2025_8527_MOESM2_ESM.xlsx-Fig_1b-Unnamed_0
Genes (20): ACTR2, ADD3, ADH6, ANXA3, AOX1, AR, ART1, ATP5F1D, CPOX, CXCR4, CYB5A, DCAF11, FBN1, FMO1, IGFBP6, ITPRID2, MPC2, NOS2, TAF1C, TCF4

Column: 42003_2025_8527_MOESM2_ESM.xlsx-Fig_1c-Unnamed_0
Genes (20): AR, CREB1, CYB5A, DST, EIF2B1, EMP2, FBN1, FMO1, GCKR, HMGCL, IGFBP6, INSM1, ITPRID2, PSMB9, SELENBP1, SERPINB2, SH3GL2, SUCLG1, TSC22D2, VPS41

Column: 42003_2025_8527_MOESM2_ESM.xlsx-Fig_S5b-Unnamed_0
Genes (5): IGFBP1, IGFBP2, IGFBP3, IGFBP4, IGFBP5
